Source: Rummagene, which extracts columns of genes from supplementary tables. Genes are given as human symbols even where the study used another organism, and not in the table's order.

Genes (140): TOM1L1, RAB17, MRPL42, CANX, PAIP1, SCOC, LYPLA1, IFT22, RAB3IP, GNPNAT1, MTX2, KDELR1, GALE, ERBB2, PLA2G12A, BAIAP2, TRPT1, TATDN1, SYNE4, CLDN3, OCLN, PRSS22, CNOT11, IQCK, HID1, PPA2, RAB4A, CD2AP, MORN2, FAM120A, KIF9, SLPI, ATP8B1, MUC16, EPCAM, MAP9, KRT18, RNF114, SORD, BSPRY, RAB3D, RASSF7, NAPG, MREG, PPP1R9A, FNBP1L, RER1, MRPL21, TMEM125, MAP7, SUCO, ICA1, DYNLT1, TC2N, IFT54, TMED10, CYB561, TMEM25, ZDHHC4, PRKAA2, SH3RF1, SCNN1A, COBL, CEP70, HMBS, VTCN1, ORC4, UQCRC2, LIMCH1, EHF, COQ4, SH3YL1, AHCYL1, PNKD, SPINT1, GPT2, VPS35, APOO, QPRT, SRPK2, KRT23, RUVBL1, PEBP1, SHROOM3, RTKN, MNAT1, TMEM50B, GTF2H5, AXIN1, ARMC10, CPNE3, SYNGR2, COX7A2, KRT7, CCNC, OVOL2, ERBB3, UBE2H, SAMD12, SCGB2A1, SLC44A4, DPCD, MUC1, ZCRB1, YIPF2, SLC12A2, HEBP2, DNAJB2, UQCRH, ALCAM, GALNT3, CD24, TAF10, FAM204A, SLC38A1, EPS8L1, TM7SF2, KRT8, P4HB, WFDC2, MYO5B, HPN, QSOX1, TWF1, RHPN2, CCND1, ZDHHC9, TPD52, GDE1, NDUFA5, LLGL2, ECHDC2, ENTPD6, NARS2, TMED4, PRSS8, ERBB4, MYO6, PON2, FLNB
Column: 41540_2025_506_MOESM2_ESM.xlsx-S2-Common_Network_Genes

Genes (1148): MNAT1, COX6A1, EPN2, NONO, THSD4, HMBS, BLCAP, CGN, RGL2, DYNC2LI1, COL4A5, ALDH7A1, ZDHHC9, COA5, RNF114, PGK1, SCAMP4, MBOAT7, ITGA6, EMC6, EYA2, EXOSC5, MAZ, MRPL19, CYB5A, AK4, GGCT, UBE2D4, MRPS15, BAD, SDHB, PRDX2, CD9, NDUFB9, SUCLG1, DYNLRB1, PPA2, TP53I3, SFT2D1, RPL23, MT-CO1, CAPN13, CHCHD5, ASRGL1, KATNIP, NOSIP, PAX8, PHPT1, RPL30, RORC, GALNT6, CPTP, GSPT1, SMARCA4, APOO, CD2AP, SYAP1, GALNT3, HSPBP1, RPS25, CCNB1, AKAP9, SLC39A4, HYOU1, COQ9, HSPB1, PIH1D1, ALCAM, MUC5B, FXYD3, ZNF217, EZR, MRPL41, SLC34A2, SORD, ELF3, JMJD8, PIN1, TMEM53, SF3B6, SACK1H, ARHGEF35, DEFB1, CDCP1, MT-ND4L, H3-3A, STRBP, PDCD2, SNRPG, DYNLL2, GFUS, ENOPH1, MRPL55, H1-0, TPD52L1, GID8, MT-ATP6, PWWP2B, LYPLA1, NDUFB6, COX7B, CNFN, LMO7, GPT2, SDC4, PRR7, COX8A, TFPT, DNAJB2, SRPK2, ESRRG, PTPN3, TMEM41B, CCDC157, KRT18, UQCR10, GNPNAT1, MSRB1, PSENEN, SERP1, MCUR1, HMOX2, ANTKMT, TOX3, C19orf33, ECI2, RUSC1, SDHC, ZNF768, SURF2, VEZT, SYNGR2, CP, H2AC25, SLC38A1, CSNK1A1, FLAD1, TUFM, QSOX1, RPA3, CCDC24, SRGAP3, GSTO2, PLEKHA8, SLPI, HACD2, KDELR1, STAMBP, KAZALD1, PPIL6, HSPE1, CNOT11, NDUFV2, IRF2BP2, MYDGF, GPS1, TRPT1, POLR2L, CA8, EHF, DHX29, PGM1, TSR3, CIB1, TMEM141, WDR45B, SPINT1, MAP7, TFF3, SLC2A1, PERP, KRT7, SLC30A5, PFDN2, MRPL40, UQCRQ, SLC25A1, GAPDH, KIF9, PKP3, H1-2, IMPDH2, NSUN5, ICA1, PLPP2, CGNL1, FLNB, BRK1, PRSS22, ATP8B1, OCEL1, HDGF, PPP1R16A, MPZL2, RPLP1, SUMF1, SCGB2A1, SEPHS2, SEC61G, SLC50A1, MORN2, AP1M2, SERF2, SLC29A2, IDH2, QPRT, NME4, PIAS3, MESP1, RITA1, SH3YL1, TMCO1, RWDD4, YIPF1, CCNC, NT5C, PIP5K1A, CNOT7, GOLM1, APEX1, KRTCAP3, NAA38, TRPS1, GALE, WDR73, RPS9, SCGB1D2, ENY2, CFAP263, PIN4, PRKAA2, MYO5C, GPD2, UBE2E3, PDZK1IP1, TST, HID1, RAB6A, PIGH, COX7A2L, ANK3, RTKN, BSPRY, PSMA5, COG7, RPL5, TOB1, SCOC, DYNLT1, TMA7, NRCAM, DNALI1, CLDN4, GRB7, OBSL1, ACP6, TFPI2, EPCAM, SMARCD2, COX7A2, PRDX3, ZNF664, PRELID1, TMEM123, PCYOX1, MZT2B, SSBP1, KCTD1, CTNNBIP1, SH3BP4, PPP1R9A, ATP2C2, SLC52A2, NELFCD, TM9SF2, JTB, LSM1, ZMYND8, PMM1, USP54, CYTH2, PFDN6, RABL3, YIPF3, GRPEL1, IGFBP2, COXFA4, DEPTOR, MT-ND2, TMEM183A, MRPS7, HOOK1, SPECC1, ARFIP1, COX6B1, CCDC112, NAPRT, TMEM67, PON2, SYBU, SPAG16, NOS1AP, SUCLG2, ROMO1, PPL, FNBP1L, KRT19, CRLS1, P4HB, HSP90AA1, MREG, RPL18A, COX5A, AIG1, LSM12, TP53I11, ZNF117, TOM1L1, NTAQ1, RAB17, DHCR7, SRP72, HSBP1, SPA17, ALDH6A1, ALDH3A2, LRIG1, HACD3, DDR1, TMEM256, TEX9, TMED4, SDR39U1, RAB3D, ARSD, EDF1, DNAJC10, CLU, RBCK1, LCMT1, ARHGEF5, GPRC5A, UQCC2, RHPN2, RPS15A, PRR15L, TAX1BP1, MRPL48, HAGHL, PRPF40A, MRPL18, PIGT, APH1A, FBXO36, MTDH, ZNHIT1, KIFC2, HMGA1, UBE2T, RBM39, PEX13, LMAN2, YDJC, KLHDC9, NOPCHAP1, MLF2, CLDN7, OXLD1, DGCR6L, MCCC2, MATCAP2, POLR2H, MRPL14, BIK, ARHGAP39, TRIM37, LCN2, PEBP1, PRKCSH, KRT8, FANK1, SUMO2, CCDC51, RAD9A, GCSH, MECR, STAU1, LMTK3, TRIAP1, TMEM41A, S100A1, PDIA6, MRPS21, IFT54, DENND10, PAIP1, USP43, MRPS35, RPUSD1, MRPS23, EIF6, SMARCC1, COQ4, UQCR11, NDUFA1, DPY30, AHCYL1, MYO6, NDUFV3, S100A11, TTC3, ELOVL6, AXIN1, PARD6B, RPS19BP1, LAMTOR2, LSM7, EIF4EBP1, NDUFB3, SMIM19, PPP2R1A, PDCD2L, RPS24, TJP1, ENSA, POP7, HMGN1, DGUOK, CSTPP1, HEBP2, ZNF593, HPN, GTF2I, NME7, FKBP4, ORC4, S100A4, GOLT1A, AKT1, TRPM4, GOLGA5, PHKG2, CNPY2, RPS16, S100P, PTGES2, CTTN, PTPRF, SRSF1, GNL3, DCXR, CARM1, TSTD1, RASSF7, MTX2, THEM6, BFAR, LDOC1, PRDX1, LYRM2, KRT10, PILRB, MTMR12, KNSTRN, COPRS, SLC12A2, SNRPD3, ERBB2, RAB25, ERI3, RPL39, NDUFB2, PRR15, ERGIC1, SEMA3C, PAPOLA, TMEM59, KAT6B, GPAA1, BBX, PARP1, TMEM106C, MT-ATP8, CCDC106, MOGS, ZWINT, STAP2, GMDS, SLC25A39, SYNCRIP, RPL39L, PTRHD1, PMVK, ARPC1A, C9orf152, EIF2S3, LZTFL1, CEP89, EPPK1, FIBP, ERH, PSMF1, NDUFB1, BANF1, PDCD6, PDIA3, AQP3, SH3RF1, PNKD, IL20RA, SLC25A23, SAC3D1, PLEKHB1, HINT2, NDUFB10, PTGES3, MAP9, ZNF138, IGSF8, SEMA3B, TOX4, TSEN15, SLC33A2, SRD5A3, PTS, COX7C, PAFAH1B3, ESCO1, C22orf39, PEX11A, TSPAN1, ST14, CDK2AP2, AIFM1, TMEM14B, COX6C, SRP9, DLG5, SYNE4, LYPD3, SPAG1, TXNDC17, EPS8L1, NUDT16L1, PCCB, SRPK1, DHCR24, NDUFB11, LDLR, NDUFV1, MOCS2, MRPL37, TLE1, ANP32A, RPS13, FN3K, MRPL43, MAL2, TACSTD2, RGS10, RFNG, MRPS26, MDK, TRAPPC6A, DHRS1, THNSL2, PDZD11, IGF2BP2, MALSU1, UBE2C, SHANK2, PIGC, MLST8, ERRFI1, NDUFA3, TOMM20, UQCRC1, PPME1, LLGL2, HDLBP, NMRAL1, COMMD7, SDF2L1, KDF1, GSTK1, RPL36, GPI, KIF22, PRELID3B, OVOL2, C1QBP, UQCRC2, AAGAB, CIB2, SLC35A2, WDR24, FAM204A, DPM3, APOOL, SNRPC, EPB41L5, PAK4, IP6K2, WWC1, S100A13, ECHDC2, TRUB1, BEND7, ERBB3, P4HTM, BBOF1, DSP, DUS1L, PSMB5, HAX1, OST4, EIF3E, SUMO1, TIMM8B, PPID, BCL7C, NDUFC2, ZNF428, PAF1, DHX32, RPS2, ESRP1, UBE2K, TIMMDC1, COMTD1, TMEM179B, SIX4, MT-ND4, SSH3, NME3, ZCRB1, SHROOM3, FAM174B, LCN12, VTCN1, TIMCC, TPX2, RPL31, RPLP0, ZNF91, THOC3, CHMP4C, FAT1, RNASET2, SNRPE, HS6ST1, CDC42EP4, BNIP3, ERBB4, SSNA1, MRPL42, FOLR1, PFDN4, NAPG, SH2D4A, ZFAND1, NARS2, DDRGK1, TBCA, MRPL9, ELAPOR1, CMTM6, RPL37A, ARFGEF3, SPDEF, SLC35B1, PTRH1, RPL9, PLXNB1, SLC35A3, ARF4, TRMT112, ZNHIT2, TSPAN15, HOOK2, MIPEP, NDUFS8, CBR1, TATDN1, TOMM22, APIP, HMGN2, MT-CO2, GTPBP3, LAD1, PSMG3, AQP5, TMEM165, TMEM68, NPHP1, PDHX, MAD2L1, MZT2A, RAB4A, RPP38, LTAP1, LRP6, CANX, MT-CO3, RUVBL1, GDF15, MTA3, ARHGEF38, FGFR2, PGRMC1, CYB561, ECHS1, GNB2, F11R, NHSL3, MARVELD3, SRI, IMPDH1, TMEM50B, LSR, IFT22, EFNA5, MSX2, LIMCH1, DYNC2I2, AHCY, ARFIP2, GTF3A, ZNF587, RPRD1A, ECT2, FUT2, MACROD1, RPL14, CKS1B, SNAPC3, PIERCE1, FANCF, ASL, AFTPH, VPS35, B3GALNT1, RALY, ABHD11, ERGIC3, HRAS, UBL5, RPL23A, ACTG1, PKP4, NDUFS6, DNAJC4, NICOL1, PKP2, MARVELD2, SLC35E1, MCM4, NDUFAF6, PGLS, USP7, TMEM258, SLC75A1, MRPS16, IRX3, LAGE3, PRKRA, GDE1, ZC3H15, ZNF680, CYC1, LYRM1, CHMP2A, METRN, CXADR, ATRAID, MAP3K13, CTPS2, ARRDC1, COA1, LRFN4, FAAP20, CELSR2, MZF1, RPL41, NDUFB4, CCNG1, PEX1, TK1, GOT2, EMC10, PRRG2, SLC30A9, MRPS18A, UQCC3, OCLN, NUDT8, GADD45GIP1, COBL, SNAPIN, MSI2, MIMS2, NDUFB7, CUTA, RPS6KB2, DDAH1, ZDHHC4, MRPL13, SLC2A4RG, GFER, RPS4X, RPS14, CD55, DYNC2I1, HMGCS1, VMP1, TECR, PRDX5, FAM177A1, LAMTOR5, BCAR3, GPATCH2, JUP, OSBPL2, HDDC2, MEA1, NDUFA10, CCND1, CCDC186, SIAE, ENPP5, NDUFA13, AURKAIP1, OSCP1, MUC1, POLR3K, YIPF2, AGR2, ARF5, SH2D3A, SANBR, UROS, BAIAP2, TMEM134, NHERF1, CLINT1, COX20, TMC5, UQCRH, RAB3IP, ZNF48, DYNLT2B, HDHD3, FUNDC1, MEAF6, TSPAN13, TMEM106B, RPS23, TMED3, PPDPF, CCDC148, ADNP, RPS5, ISCA2, MDH2, YWHAZ, WFDC2, MRPL57, MRPL4, QTRT1, ZNF273, ZNF692, MT-ND3, CHMP2B, MRPL49, RUVBL2, C19orf53, CLDN3, RPL27, SESTD1, HTATSF1, CRELD1, PEX7, PHF23, METTL5, ZFAND6, MRPL12, TM7SF2, BAIAP2L1, PYROXD1, SOD1, COX5B, LRBA, MTX1, TRAF4, FAM3C, C1orf116, MT-CYB, CEP70, PCBD1, ZNF827, TMED9, EPS8L2, MLEC, LSM5, FAIM, SIPA1, CETN2, MRS2, TFAP2A, OLA1, RAB40C, ACTL6A, DPCD, SAMD12, HAPSTR1, ZG16B, HMGN3, SPTSSA, AZIN1, DNPH1, ACBD6, MRPL33, PNPLA2, PITX1, CCDC6, SMIM7, RHOD, PPP1CB, ZFPL1, CASZ1, COX17, LSM4, PLP2, IMMP2L, RPS15, C1orf35, ATPAF1, CCL28, CRB3, SUMF2, ANAPC15, PTTG1IP, ECI1, LRRC59, TUFT1, TRAF7, CCNO, ANO1, COX11, DNAJC22, ADGRV1, TMEM147, NUBP2, SNRPD2, CAMK2N1, FASN, MLPH, HCFC1R1, HINT1, MRPS33, ARNT2, CLGN, DTYMK, TC2N, SMIM15, FAM162A, NDUFA5, MRPL17, DCTPP1, ANAPC11, SLIRP, MRPS11, RBM47, RHBDD2, RPL38, HSBP1L1, NUDT14, CTBP2, CD24, SLC25A24, DNAH14, CCDC91, SHARPIN, TSEN34, ATP1B1, NUCB2, TWF1, TAF10, RER1, POLR2K, LSM3, CHPT1, SAA1, RDH13, PRPF6, CAPN2, SLC25A29, PATZ1, ZFTRAF1, TMEM92, MRPL22, BOLA3, SIX1, CDC50B, GTF2H5, TMED2, CYB5R1, TTC8, GLO1, IFT43, CREB3L4, SNRNP25, TUSC2, EML2, MIF, CD151, PLA2G12A, BAG1, MRPL51, CRIP2, PDIA4, CMTM8, PPP1CA, CHLSN, MLF1, IQCK, HOMER2, CCDC167, SCNN1A, MT-ND1, PRSS8, ITGB8, TRA2A, LAMTOR4, CRACR2B, BET1, SUCO, SIVA1, MUC16, CAMSAP3, MYO5B, OXR1, NIT2, IMMP1L, RHPN1, DMKN, KRT23, MISP, PRRG4, LGR4, ENTPD6, GIPC1, TMEM167A, SERINC2, TJP3, PYCR1, PHF20L1, SPINT2, SLC44A4, FADD, MRPL52, FAM120A, IRF6, C6orf132, THRB, MRPS34, POLR2I, AIMP1, NR2F6, PPP4C, SF3B4, GPRC5C, FOXP4, UBE2H, MCTS1, UBE2I, POLR2J, CPNE3, KDELR3, STUB1, DDA1, TES, TMEM184A, MSMO1, PFN2, NDUFC1, SSR2, ARL16, ARMC10, MKRN1, UBE2D2, DDT, MYEF2, TMEM25, CDK16, ZNF444, KIF3B, RPL26L1, MRPL21, MOK, RPS21, SMYD3, IQCE, WASL, PCDH7, RTN3, C11orf71, MTHFD2L, FBXO45, CCDC124, SLC27A5, TMEM125, MAGEF1, SOX9, PHB1, TMED10, NDUFAB1, PNPLA4, PREPL, STARD10, TPD52, PPM1G, RPL8, TMEM9, DPH6, FIS1, SVIP, LYPD6B, ISOC2, GPR160, TTC39A, DENR, PEMT, RPL18, DPAGT1, LRIF1, DAPL1, TFF1, RFK, NEK11, CHCHD1, DNAJC19, AGPAT2, GPBP1L1, MT-ND5, AKAP1, ITFG1, KNOP1
Column: 41540_2025_506_MOESM2_ESM.xlsx-S2-Total_Proximal_Genes

Genes (154): RER1, OCLN, ERBB4, KRT7, EPCAM, HMBS, MYO5B, SUCO, SH3RF1, MTX2, RAB4A, CEP70, GALNT3, MNAT1, GPT2, IFT22, RDH13, VPS35, QPRT, GALE, ORC4, KDELR1, MRPL21, CD24, PNPLA4, BSPRY, CNOT11, COBL, NUDT16L1, FLNB, ZCRB1, TMEM50B, SH3YL1, RASSF7, ATP8B1, AAGAB, UBE2H, PRSS8, ECHDC2, RUVBL1, GTF2H5, ARMC10, MUC16, MRPL42, DYNLT1, RHPN2, UQCRH, CYTH2, FNBP1L, MREG, ZDHHC4, SHROOM3, CD2AP, PRKAA2, EPB41L5, NDUFA5, TOM1L1, QSOX1, MORN2, MAP9, LYPLA1, SLC44A4, MUC1, AHCYL1, UQCRC2, TMED4, SCNN1A, SLC12A2, TPD52, TAF10, P4HB, TMEM125, SYNGR2, CPNE3, TMEM25, PPA2, TM7SF2, RAB3IP, PPP1R16A, ERBB2, SYNE4, SCOC, HEBP2, SCGB2A1, OVOL2, CCNC, EHF, KRT8, TWF1, ASRGL1, IFT54, PEBP1, CRACR2B, PLA2G12A, CYB561, DMKN, SORD, ERBB3, PON2, APOO, GDE1, MAP7, TATDN1, PNKD, MTHFD2L, TRPT1, FAM120A, PPP1R9A, SPINT1, NARS2, COX7A2, SLPI, MYO6, COQ4, KIF9, DPCD, KRT18, AIG1, CANX, HID1, WFDC2, GNPNAT1, VTCN1, TC2N, RAB17, RNF114, SAMD12, AXIN1, LLGL2, EPS8L1, SRPK2, HS6ST1, LIMCH1, IQCK, ICA1, DNAJB2, KRT23, ALCAM, HPN, SLC38A1, ENTPD6, NAPG, ARHGAP39, ZDHHC9, TMED10, CLDN3, RTKN, YIPF2, PAIP1, CCND1, PRSS22, RAB3D, FAM204A, BAIAP2
Column: 41540_2025_506_MOESM2_ESM.xlsx-S2-Common_Proximal_Genes

Genes (772): EPPK1, SACK1H, CGN, MRPS11, SLC25A23, HSPB1, SH3RF1, CDK16, SRD5A3, TACSTD2, KRT8, PLPP2, FXYD3, MIMS2, EPN2, MT-ND4, ADNP, TRIAP1, EPS8L2, SSH3, KNOP1, RAB25, PEBP1, RAB3D, PPM1G, MRPL52, VTCN1, TSR3, HSP90AA1, METRN, IRF6, MRPL48, TRUB1, MYO5B, DDT, PRKCSH, CUTA, KIF9, SNRPD2, FASN, KRT10, GPI, ATRAID, RPS13, TMEM14B, MARVELD2, NDUFB4, COX5B, GTF2I, C19orf33, DTYMK, IFT22, RPL39L, TRAF7, PRDX1, RPS6KB2, STAU1, KIF3B, MRPS33, GALE, H2AC25, DYNLT1, ACTL6A, MRPL42, UBE2C, JTB, STRBP, DDRGK1, ZCRB1, TMEM25, LLGL2, C22orf39, KNSTRN, AHCY, COPRS, MRPL9, SLC25A1, TM7SF2, DSP, MKRN1, DYNLL2, SUCO, ERGIC3, HEBP2, AP1M2, CHCHD5, TFAP2A, ZDHHC4, BCL7C, MAP7, PGRMC1, TMEM134, DNAJC19, MDH2, UQCRC2, MAP3K13, EXOSC5, BSPRY, PPP4C, RPS4X, MAGEF1, RWDD4, UQCC3, TBCA, WDR45B, LTAP1, GSTO2, MT-ND2, AURKAIP1, HCFC1R1, TMEM50B, GAPDH, TUFT1, IFT43, GLO1, UQCC2, EIF6, EPS8L1, ARF5, ZNF593, GALNT3, MRPS21, SUMO2, CCND1, FAM162A, RPL41, MT-CO2, MT-CYB, RPLP0, RAB40C, BLCAP, KRT7, CPNE3, RPL8, POLR2J, MEA1, RHPN2, NAPRT, SH2D3A, PAF1, RAB3IP, GDF15, ERH, EIF2S3, MYEF2, GNB2, YIPF2, MRPL18, FNBP1L, MLF1, RPS24, HTATSF1, NDUFB7, HMGA1, TOMM20, PKP3, NR2F6, UQCR10, LSM1, TK1, COX6A1, RPS23, DENR, DAPL1, SMARCA4, AXIN1, CCNB1, AIG1, NDUFB11, MRPS7, TC2N, FADD, NDUFA13, MRPL40, NELFCD, KDELR1, COX11, UBE2T, IGSF8, ISCA2, HMOX2, PIERCE1, EMC6, TMEM68, S100P, PEMT, WDR24, PFDN6, BCAR3, SIVA1, NARS2, QTRT1, SLC50A1, RPLP1, PRELID3B, DNPH1, GRB7, MISP, TRMT112, ROMO1, BOLA3, P4HB, MAZ, BAIAP2, RPS5, COMMD7, HMBS, ECI1, ERI3, HSBP1L1, TMA7, ZFTRAF1, SURF2, GPT2, UROS, HDGF, LYPD3, UQCR11, SLC35E1, STARD10, CRACR2B, TXNDC17, SORD, SLC2A1, KRT23, SCOC, ECT2, SLC25A39, NDUFA10, COX7B, EPB41L5, PLA2G12A, TIMM8B, TECR, SLC12A2, AQP3, PRSS22, SH2D4A, ANAPC15, HINT2, MRPS26, PAK4, ATPAF1, RFNG, LSM5, FAM204A, HS6ST1, PDCD6, SLC27A5, CTTN, PSMB5, TMCO1, SF3B6, HDHD3, LSM7, RPL18, MZT2B, RPS14, JUP, TSTD1, TPD52L1, TPX2, DPCD, MLST8, TMEM141, MRPS23, AAGAB, SEMA3C, CKS1B, MREG, NDUFB6, NUBP2, NDUFS8, DNAJB2, KIFC2, MT-CO3, PIN4, PAIP1, RNF114, FBXO45, SPINT2, POP7, PIP5K1A, PRDX3, NDUFB10, SNRNP25, NUDT8, COX7A2L, PLP2, MCTS1, MT-ATP8, DENND10, COXFA4, ATP8B1, DGUOK, SLC35A2, PEX13, HSBP1, FKBP4, HMGN1, NAA38, NME3, LAMTOR5, HMGN2, DYNC2I2, RPL31, SEPHS2, RUVBL2, S100A13, FUNDC1, UBE2H, GPAA1, CIB1, RPL39, RALY, ZNF768, MALSU1, SCGB2A1, RPL37A, PSMG3, LRIF1, ORC4, RPS19BP1, BRK1, AHCYL1, UQCRC1, CLDN4, OXLD1, TMEM256, SERF2, BAD, IMPDH2, NME4, PGLS, UQCRH, BAG1, HOOK1, KRT18, STUB1, SUMO1, NDUFA3, ICA1, CCDC167, PCCB, CANX, PSMA5, MRPL51, PHPT1, TUSC2, NDUFV2, HACD3, RASSF7, LSM3, COX7A2, SHROOM3, LMTK3, HAGHL, FAAP20, GDE1, PRDX5, RPL14, RDH13, SDR39U1, PTRHD1, DMKN, CCNG1, SNAPIN, ZNF217, ARRDC1, LAMTOR2, RPA3, MRPS18A, CIB2, MAL2, COA5, MSMO1, C1orf116, ECHS1, CHLSN, ECHDC2, MRPL4, SLC38A1, IFT54, ELOVL6, PMVK, TUFM, PNKD, NDUFV1, MRPS15, PRDX2, HACD2, DDA1, MTHFD2L, PDIA4, COX5A, MRPL37, SMARCD2, LAMTOR4, VPS35, SRPK2, BAIAP2L1, SMIM19, HSPBP1, DCTPP1, COX7C, MACROD1, STAP2, PFN2, ENSA, SAMD12, APOO, RPL30, RPS21, ANTKMT, THEM6, RHOD, GOT2, MRPS16, GFUS, CAPN2, TPD52, MLF2, PRKAA2, GCSH, RPS2, TSPAN15, SNRPC, FLAD1, PTGES3, CYTH2, ZFPL1, NDUFB3, NHSL3, OSBPL2, SCNN1A, PRSS8, RPL23A, SERP1, LMO7, ZNF664, CCDC124, MYO6, PAFAH1B3, RUSC1, AGPAT2, BANF1, SLC35A3, APH1A, PCBD1, ATP1B1, TRAF4, MARVELD3, UBL5, PTS, POLR2L, LYPLA1, LIMCH1, SNRPD3, S100A1, SLC2A4RG, RPL26L1, TMEM9, DCXR, TOM1L1, EPCAM, RAB4A, LAGE3, CLGN, SMIM7, SLIRP, ISOC2, CELSR2, TFPI2, MRPL49, MIF, PRRG4, TRAPPC6A, TSEN34, RPUSD1, PIN1, LSM4, MRPL43, ARHGEF35, POLR2H, HINT1, TMEM183A, PERP, CYB561, CD2AP, SOD1, TMEM125, YDJC, P4HTM, MCM4, CHMP2A, GGCT, MSRB1, ZNF48, ARHGEF5, EHF, COMTD1, SLC44A4, MTA3, DPM3, DHRS1, MRPL19, RPL36, PRRG2, MTX1, ERBB2, ABHD11, COX6C, PON2, MRPL22, ACBD6, NDUFC1, CDK2AP2, GADD45GIP1, SLC29A2, RBCK1, MUC16, NDUFA5, RAD9A, SRPK1, COX20, FIS1, TOMM22, WFDC2, RFK, PNPLA4, NONO, CD24, COQ4, LSM12, LCMT1, AIMP1, TWF1, RER1, NDUFAF6, CNOT11, CEP89, TATDN1, NDUFC2, COBL, PILRB, MAD2L1, ERBB3, CDC50B, QPRT, MDK, KRTCAP3, MRPS35, PPL, DPY30, OLA1, CEP70, CCNC, PRPF6, SAC3D1, JMJD8, LMAN2, PARD6B, GTF3A, LAD1, MAP9, PIGC, GFER, SMIM15, CLDN7, GIPC1, SPINT1, KDF1, PIH1D1, CCDC51, MT-CO1, ELF3, NDUFB9, TMED4, MRPL12, POLR2K, IP6K2, EML2, METTL5, PFDN4, NOSIP, AKT1, DHCR7, FLNB, TMEM106C, OVOL2, UBE2I, ASRGL1, RPL23, NDUFV3, CYB5R1, SH3YL1, SDC4, FIBP, CRB3, C19orf53, PDZK1IP1, MRS2, UQCRQ, ERRFI1, MT-ND3, ANAPC11, IDH2, RTKN, NUDT16L1, MT-ND5, TMED10, CHCHD1, GPS1, NAPG, PDZD11, SF3B4, POLR2I, SRSF1, EIF4EBP1, KIF22, ENOPH1, KRT19, GTF2H5, TP53I11, PSENEN, NDUFA1, CNFN, DDR1, NDUFB2, OCLN, NIT2, BIK, COX6B1, CYC1, IQCK, SNRPG, HRAS, MEAF6, PRR7, RPP38, MRPL55, HSPE1, SLC39A4, MRPL21, YWHAZ, RPS15A, SDHC, NMRAL1, ASL, ZNF428, MT-ND4L, ENTPD6, TAF10, NDUFAB1, PRELID1, QSOX1, PPDPF, PPA2, CNOT7, GPRC5A, MRPL57, COX17, PPP1R9A, RTN3, ZNHIT1, ARPC1A, DHCR24, ARL16, TRPT1, MZT2A, THOC3, TMEM41A, NUDT14, PHKG2, CDC42EP4, C1orf35, TSPAN1, CBR1, ST14, SLPI, SSNA1, LDLR, PPP1R16A, RITA1, DUS1L, GNPNAT1, LSR, SNRPE, ZWINT, SYNE4, SRP9, ALCAM, HOOK2, TSEN15, MRPL17, MRPL41, NSUN5, MORN2, RPL27, PTPRF, RPS15, H3-3A, IGFBP2, LYPD6B, ARHGAP39, MBOAT7, CHMP4C, KCTD1, MRPL14, H1-2, HPN, S100A11, C1QBP, GID8, F11R, ZDHHC9, SYNGR2, COA1, MT-ND1, OST4, CDCP1, NDUFS6, PFDN2, TRIM37, NDUFB1, PARP1, POLR3K, CETN2, MTX2, HID1, COX8A, PPP1CA, SHARPIN, ARMC10, RUVBL1, FAM120A, MT-ATP6, MRPS34, GPD2, GTPBP3, MUC1, HAX1, ACTG1, CNPY2, NHERF1, AKAP1, APOOL, LRFN4, MNAT1, PDCD2L, PTGES2, RPS16, PLXNB1, RPL38, DYNLRB1, MRPL13, TIMCC, CD9, ERBB4, DYNLT2B, AZIN1, NT5C, SPTSSA, PITX1, PHB1, TMEM147, DGCR6L, CLDN3, C6orf132, HMGCS1, RAB17, ESRP1
Column: 41540_2025_506_MOESM2_ESM.xlsx-S2-Common_Proximal_Genes_excluding_Cervical_Cancer

Genes (196): KLF6, IRF2, RFX5, MAFG, ATF7, THRA, SPDEF, FLI1, DDIT3, ZNF518A, MAF, KLF3, RFX3, NRF1, NFATC2, KLF5, OVOL2, ZNF548, NFYB, RORC, RXRA, LHX6, RFX8, ZNF704, JUNB, KLF12, ZNF567, PATZ1, SIX5, E2F2, IRF6, ZNF683, FOXP3, SMAD5, ATF4, ZNF343, ZNF519, E2F7, IRF1, REL, GABPA, MAFF, MBD2, FOXA1, NFKB2, HES7, ETV5, FOXK1, STAT1, RUNX2, GRHL1, ARNT, ATF3, ZBTB14, FOXO1, RFX2, FOSB, E2F6, IRF7, ZNF250, NFATC3, MXI1, ZBTB37, SP1, PLAGL1, ELF4, IRF4, SOX9, ERF, ZSCAN31, KLF13, FOXO3, ZNF670, HES1, FOXJ3, ELK3, MYC, ZNF200, ZNF165, PBX3, HOXA3, ZNF141, SMAD3, NFYC, DBP, STAT3, CREB1, HEY2, ELF1, THAP1, POU3F1, TP73, ZBTB43, ZNF529, CEBPG, ELF2, ARID3A, CUX1, IRF9, FOXM1, MYBL2, ONECUT2, NFIL3, NR3C1, HOXB13, KLF9, NKX2-1, TEAD4, ATF1, STAT6, ZBTB33, ZNF91, FOS, YY1, JUND, SREBF2, MYBL1, SP5, EMX2, E2F1, JUN, XBP1, FOXJ2, TBP, AHR, GMEB1, SOX3, IRF3, ZNF154, ZBED1, MEF2C, LEF1, VEZF1, BPTF, THAP11, TBX21, ZNF354A, ZEB1, USF1, AR, KMT2B, IKZF1, BATF, NR2C2, ZNF823, POU5F1, HES2, MAX, FOSL1, FOXN4, MAFK, SPI1, ETS1, KLF7, SRF, ZNF580, ZBTB8A, E2F3, CREB3L2, SOX6, ZBTB7A, TCF3, HOXD9, ZNF267, STAT5A, MEOX1, NFKB1, USF2, E2F8, ZNF134, RUNX3, IRF5, CREM, CEBPD, PHF20, ETV7, ZNF304, TFAP2C, MYCN, STAT2, ZFX, SP3, SMAD9, ZNF282, SOX4, ZNF281, CEBPB, HOXC9, CREB5, RELB, TFDP1, HAND2, ESRRA, KAT7, ZNF559, ZNF37A
Column: 41540_2025_506_MOESM2_ESM.xlsx-S3-Endometrial_cancer

Genes (189): HMGA1, FOSL1, DDIT3, TBP, ETV2, E2F6, RFX2, RXRB, SOX18, ZNF773, E2F3, CEBPG, FOS, ZNF300, CREB3L2, MAFG, MBD2, DLX2, KLF12, MBNL2, PPARG, E2F4, NR3C1, ZNF808, JUN, ZBTB43, TFAP2C, ETS1, PITX1, PHF1, SMAD5, MEIS2, KLF6, KLF4, HDX, ZFP64, ATF1, VEZF1, PEG3, NFKB1, ONECUT2, ELK4, E2F2, KMT2B, ZNF552, PKNOX1, ZNF500, ARNT, ZBTB20, FOXM1, ZXDB, ZNF142, FOXA2, ZNF200, VAX1, E2F7, ELF2, ZNF518A, SETDB1, ZBED2, KLF10, ZNF133, HSF4, ZNF76, GFI1B, THAP11, ZNF148, FOSB, ETV5, ZSCAN20, ZXDA, ZFX, NFYB, NRL, XBP1, GCM1, GATA3, RUNX2, NFYA, IRF7, YBX1, NR2F6, MAFF, NFATC2, RFX4, ZNF580, SIX5, USF2, ZFP30, TEAD4, ZNF669, POU2F1, GABPA, RFX3, NFYC, ZNF799, KLF3, ETV6, THAP1, ETV4, FIGLA, ZBTB10, ZNF75A, E4F1, MYBL1, FOXJ2, SP3, ZBTB2, CEBPD, IRF9, POU2F3, PRRX2, IKZF1, SMAD3, ETV1, STAT5A, ZBTB21, EHF, KAT7, EOMES, ATF6B, STAT3, MYC, ZNF354C, RELB, ZNF281, NFE2, KLF15, KLF13, E2F8, ZBTB7A, WT1, SPI1, KLF2, ELF1, ZBTB35, ZSCAN9, ATF4, IRF8, ZNF770, RFX1, ETS2, CUX1, ZNF274, ZNF12, REL, FOXO3, BACH1, RXRA, FOXP1, ZFP90, IRF6, ZNF468, HOXB2, MAX, HSF2, OVOL2, ZNF460, CREM, CEBPB, MTF2, TFDP1, JUNB, STAT2, ATF3, STAT1, KLF5, SP1, E2F1, ZFP37, FOXF2, ZNF704, BATF3, KLF9, NFKB2, ELK1, MYBL2, ZNF548, GPBP1L1, YY1, MECP2, MLX, MZF1, NR2F2, HOXD9, IRF1, JUND, GRHL1, FOXN2
Column: 41540_2025_506_MOESM2_ESM.xlsx-S3-Ovarian_cancer

Genes (141): ELK4, ZFX, ZBTB18, POU5F1, FOXO3, SETDB1, ZNF250, NFATC2, ZNF236, ELF1, IKZF2, ZBTB21, JUN, MAFK, SIX5, TEAD1, HES1, ARID5A, ZNF726, JDP2, FOS, ZBTB11, ZBTB4, XBP1, E2F7, NFKB1, MEIS1, FOXC1, HNF4G, MYBL2, TCF7L1, DRAP1, FOXQ1, KLF6, FOXO1, ETV3, SP4, SPDEF, ZNF441, MECP2, HMX1, PAX2, ATF6, PLAGL1, MBD1, ETV5, ZNF701, FOXF2, MYC, RFX2, ETS1, EOMES, CLOCK, CREB3L2, GLIS3, CEBPD, CREB3L4, ATF2, RELA, KMT2B, ZBTB20, TFDP1, SP1, NFE2, KLF3, STAT6, GRHL1, CREM, ZBTB10, CREB3, ARNT, ZNF264, POU2F1, STAT3, E2F6, FOXJ3, PGR, E2F2, RFX3, MBD2, ESRRA, E2F3, NR3C1, SREBF2, ZNF12, IRF9, ELK1, STAT2, THAP1, SMAD5, NFIB, SOX15, ZNF675, DEAF1, ATF3, IKZF1, IRX3, FLI1, PRDM1, RELB, ZNF721, ZNF518A, TFDP2, SMAD4, YY1, E2F1, TCF7L2, HOXB2, HIVEP2, OVOL2, NFKB2, KLF12, SMAD3, ZNF85, KLF5, IRF7, TBX19, ZNF320, BACH1, ZNF254, SOX6, ZNF891, ZNF148, HIVEP1, IRF2, FOXA3, USF1, USF2, ATF1, EBF1, ZBTB14, SIX1, HOXA13, HOXD13, SP3, E2F8, ZNF704, STAT1, HSF1, ELF3, CEBPB
Column: 41540_2025_506_MOESM2_ESM.xlsx-S3-Cervical_cancer

Genes (173): CEBPD, ZIC1, HOXB7, MYC, JUND, RXRA, TFAP2C, ZFP42, ETS1, FOXO1, IRF9, HIF1A, ONECUT2, CEBPB, KLF8, THRA, ZFP62, SOX8, SOX10, OVOL2, EGR1, ASCL1, E2F8, CREB3, UBP1, SOX18, ZBTB43, KLF12, NFATC3, ZBTB7A, TFDP2, ZSCAN1, GTF2I, ETS2, BHLHE40, HOXD3, CEBPA, E2F2, CREB1, ZNF226, E4F1, STAT1, ATF1, POU2F3, ATF4, IRF7, HOXB2, ZNF12, KLF10, PBX1, TCF4, ETV7, ELK4, SIX5, CREB3L1, ZNF333, EPAS1, CEBPE, ZNF85, ZBTB11, IRF3, ISL1, PATZ1, SPDEF, TFDP1, ELF2, STAT2, MYBL2, DLX3, FOS, JUNB, NFYC, SP2, NR3C1, ATF3, IRF2, MEF2C, ZBTB33, NFKB2, ETV2, KLF13, FOSL1, ERF, THRB, PHF20, CTCF, ETV6, MAFF, SPI1, ATF6, HIC1, CXXC1, HINFP, KLF3, GTF2IRD1, HOXA9, SREBF2, TLX3, KLF6, SREBF1, SOX13, MYBL1, ZNF518A, CREB3L2, STAT6, ZNF655, ZNF486, KLF5, E2F6, MAF, ELF1, SP3, ZNF121, IRF1, ATF7, CUX1, KLF9, ZBTB7C, JUN, NKX3-2, CEBPG, ELK1, KLF2, FOSB, STAT3, PITX1, HOXA10, RARB, GFI1, E2F7, ZFHX2, TBX21, RUNX3, E2F1, ZNF783, BPTF, ZNF384, IKZF1, ETV3, E2F3, FOXM1, ZNF100, RELB, DDIT3, KLF4, PITX3, GMEB2, EBF1, SETDB1, ETV5, CREM, RFX5, ZNF331, NFYB, NR2C2, ZNF580, SP1, YY1, TBX1, FLI1, MTF1, ZNF490, MBD2, MAZ, E2F4, ZNF567, ZNF200, NFKB1, XBP1, KLF7, TEAD4, SOX6, LHX1
Column: 41540_2025_506_MOESM2_ESM.xlsx-S3-Triple_negative_breast_cancer

Genes (158): MEF2C, FOXP1, MEIS3, ZBTB5, HOXB2, E2F3, KLF10, ZNF467, CREM, ZNF429, REL, ZNF493, VEZF1, E2F2, ZBTB20, ESRRA, FOXO3, ETS1, KLF9, BATF, JUNB, YY1, PATZ1, SP2, SATB1, IRF9, E2F8, FOSB, LHX9, TEAD4, ATF4, MLX, IRF7, KLF3, FOXL1, JUN, BMAL1, SREBF1, ZNF281, CEBPZ, ZFX, ZBTB43, BACH1, ZNF250, GABPA, FOS, DLX3, ELK4, IRF2, MAFG, MSX1, FOXM1, CRX, CREB3L1, STAT2, HOXA13, ZNF396, ZNF682, RUNX3, ERG, KLF6, DLX1, ELK1, MYC, NFYA, KMT2B, GMEB1, NR1I2, FOXC1, MYBL2, EHF, POU2F1, CREB3, CREB3L2, ZNF548, NR3C1, CREB3L4, SMAD5, PURA, ZNF704, STAT6, E2F1, TFDP1, KLF4, MTF1, RFX1, ATF1, TBX21, MECP2, WT1, EN1, TFAP2B, ZNF76, E2F6, VDR, JUND, FOSL2, NFIA, CLOCK, E2F7, DBP, ZNF471, LEF1, PLAGL2, GLIS3, FLI1, SPDEF, MEIS1, STAT1, TP73, MAFF, NFYB, ATF3, YBX1, IRF8, TFAP2C, PHF20, ZNF101, FOSL1, SREBF2, USF2, EBF1, ZNF729, ZNF518A, HOXA9, CXXC1, EGR1, ARNT, ZBTB2, SPI1, TFDP2, SOX4, HOXA10, ELF4, RELB, MBD2, ELF2, ZNF580, ETV6, ELK3, ZNF354C, ZNF672, NR2C2, ZNF398, NFKB2, SOX9, IKZF1, OVOL2, EGR3, IRF1, SP1, DRAP1, GATA5, SOX7, MBD1, FOXJ2, CENPB, SRF
Column: 41540_2025_506_MOESM2_ESM.xlsx-S3-ER_breast_cancer

Genes (31): IRF9, OVOL2, ATF3, E2F1, STAT2, MYC, KLF6, ZNF518A, YY1, STAT1, CREB3L2, MYBL2, SP1, E2F2, NFKB2, KLF3, E2F8, E2F3, TFDP1, E2F6, ATF1, ETS1, IRF7, RELB, MBD2, NR3C1, FOS, JUN, CREM, E2F7, IKZF1
Column: 41540_2025_506_MOESM2_ESM.xlsx-S4-Regulons

Paper: PMC11906788
